Paper: PMC10616353 (part 1 of 2)
Source: Rummagene, which extracts columns of genes from supplementary tables. Genes are given as human symbols even where the study used another organism, and not in the table's order.

Column: mmc10.xlsx-mirdbV6-geneSymbol
Caption: Multimedia component 10
Genes (1030): AAR2 ABCB6 ABCE1 ABHD18 ABHD5 ABI1 ACTN2 ACVR2A ACVR2B ADAM12 ADAM19 ADAM22 ADAM23 ADAMTS10 ADAMTS17 ADAMTS18 ADAMTS19 ADAMTS2 ADAMTS6 ADAMTS7 ADAMTS9 AFAP1L1 AFF4 AGO1 AGPAT4 AICDA AIMP2 AK1 AK4 AKAIN1 AKAP13 AKAP5 AKT2 AKT3 AMER1 AMMECR1L AMOT ANKRD13B ANKRD13C ANKRD27 ANKRD52 ANKRD60 ANTXR2 AOPEP AP1G1 AP3M1 AP4E1 APOOL AQP4 AR ARF5 ARFGEF2 ARHGEF10 ARID1B ARK2C ARL17A ARL4A ARMC8 ARNT ARPP19 ARRDC3 ARSF ARVCF ASAP2 ASPH ASXL3 ATAD2B ATP1B4 ATP2B4 ATP5MC1 ATP6V1A ATRN ATXN3 B3GNT5 BACE1 BACH2 BAK1 BCCIP BCL11B BCORL1 BIRC2 BIRC6 BKGD BLMH BLTP3A BMF BRD3 BRD4 BRINP1 BRINP2 BRWD1 BRWD3 BTG2 C10orf67 C11orf87 C1QTNF6 C21orf91 C2CD4A C2orf68 C5orf15 C5orf24 C9orf72 CA3 CACFD1 CACNA1A CACNA1B CACNA1C CALCR CALM3 CALU CAMK2G CAMK4 CAMSAP2 CAND1 CAPRIN1 CARD18 CASP3 CASZ1 CAV2 CBX1 CBX5 CBX6 CCDC117 CCDC138 CCDC81 CCDC88A CCN4 CCNA2 CCND2 CCNI2 CCNJ CCNL2 CCNT2 CCNYL1 CCSAP CCSER2 CD276 CDC23 CDC42 CDC42BPA CDC42SE1 CDC7 CDCA4 CDK6 CEACAM6 CECR2 CELF2 CEMIP CENPS-CORT CEP152 CEP68 CEP97 CFL2 CGGBP1 CHFR CHIC2 CHMP6 CHRNB2 CHSY1 CILP2 CLCN5 CLDN1 CLEC2D CLEC2L CLEC7A CLHC1 CLK2 CLMN CLOCK CMPK1 CNOT8 CNR1 COL11A1 COL15A1 COL19A1 COL1A1 COL1A2 COL21A1 COL22A1 COL25A1 COL27A1 COL2A1 COL3A1 COL4A1 COL4A2 COL4A3 COL4A4 COL4A5 COL4A6 COL5A1 COL5A2 COL5A3 COL6A1 COL6A2 COL6A3 COL6A6 COL7A1 COL9A1 COLGALT2 COMMD2 CORT CPEB3 CPM CPNE8 CPS1 CPSF7 CREB5 CREG1 CRISPLD1 CRMP1 CRYBG1 CSGALNACT2 CSRNP2 CSTB CTCFL CTDSPL2 CTNNBIP1 CTNND1 CTPS1 CUEDC1 CX3CL1 CYBRD1 DAAM1 DAAM2 DAG1 DAZL DBT DCAF12 DCAF12L1 DCAF7 DCLK1 DCLK3 DCP2 DCUN1D4 DCX DDX3X DDX3Y DDX46 DDX6 DENND1B DENND4A DENND6A DGKD DGKH DGKK DICER1 DIO2 DIP2C DLG2 DNAH14 DNAJB11 DNAJB7 DNM3 DNMT3A DNMT3B DOLPP1 DOT1L DPP4 DPYSL2 DPYSL3 DPYSL5 DRD1 DRP2 DSG3 DTWD2 DTX4 DVL3 DYM DYNLT1 E2F7 EDC3 EFNA5 EHD2 EIF3J EIF4E2 ELF2 ELN ELOVL4 EML4 EML5 EML6 EMP1 ENHO ENPP2 ENTPD7 EOMES EPC1 EPHB2 EPHB3 ERC1 ERCC6 ERLIN2 ERP44 ETV4 ETV6 F11R FAM13B FAM167A FAM168B FAM193B FAM241A FAM3C FBN1 FBRS FBXL20 FBXW7 FBXW9 FEM1B FER FERMT2 FGA FGD4 FKBP4 FKBP5 FLVCR2 FNDC5 FOS FOXJ2 FOXO3 FOXO4 FRAS1 FRAT2 FREM1 FREM2 FRMD4A FRS2 FSCN1 FSTL1 FYN GAB1 GABRP GALNT2 GARIN1A GARRE1 GAS7 GCSH GGCT GID4 GID8 GIT2 GLE1 GLIS2 GNB4 GNG12 GNG2 GOLGA7 GPAM GPATCH2 GPATCH2L GPCPD1 GPR161 GPR37 GPX7 GRAMD1B GRAP2 GRIA3 GRIP1 GRM4 GSK3B GSTA4 GTF3C3 GTF3C4 GTPBP2 GXYLT2 HAL HAND1 HAPLN1 HAPLN3 HAPSTR1 HAS3 HBEGF HBP1 HDAC4 HECW1 HELZ HIF3A HINT3 HIP1 HLF HMCN1 HMGCR HMGCS1 HMGCS2 HMGN3 HNF4G HNRNPF HOOK3 HORMAD1 HPCAL4 HPGD HRK HS3ST3B1 HSPA14 HSPA4L HTR6 HTR7 ICOS ID1 IDE IFFO1 IFFO2 IFI30 IGF1 IL18R1 IL1RAP IL33R IL36RN ILDR2 IMMP2L IMPDH1 INA ING2 ING3 INO80D INSIG1 IPO9 IQCJ-SCHIP1 IQUB IREB2 ISG20L2 ISL1 ISLR2 ITGA11 ITGA6 ITGB1 JARID2 JAZF1 JMY JOSD1 KALRN KBTBD8 KCNA5 KCNC2 KCNIP2 KCNK10 KCTD1 KCTD15 KCTD20 KCTD3 KCTD5 KDM2A KDM4B KDM5A KDM5B KDM5D KDM6B KIAA1549 KIAA1549L KIF24 KIF26A KIF26B KIF5B KIFC2 KLF12 KLF4 KLF7 KLHDC3 KLHL25 KLHL28 KLHL8 KMT5B KMT5C KNOP1 KPNA1 KPNB1 KREMEN2 KRTAP5-5 LAMA2 LAMC1 LAMTOR1 LARP4 LARP4B LASP1 LCORL LDLRAD3 LDLRAD4 LDLRAP1 LENG9 LEP LGI3 LIF LILRA4 LIMS1 LIN7A LMX1A LOX LOXL2 LOXL4 LPL LRATD2 LRCH1 LRP6 LSM11 LYPLA1 LYSMD1 MACIR MACROH2A1 MACROH2A2 MAFB MAFG MAGOHB MAP2K6 MAP3K2 MAP4K4 MAP6 MAPK10 MAPKBP1 MAPRE1 MAPRE2 MARCHF1 MARK3 MATCAP1 MATCAP2 MAU2 MBD5 MBTD1 MCL1 MDM2 MED12L MED26 MED28 MEGF6 MEST METAP2 MEX3B MFAP3 MGA MIB1 MIDEAS MIER3 MINAR1 MLF1 MLIP MLXIP MMP24 MOB1A MORF4L1 MORF4L2 MPZL3 MS4A6A MSANTD3-TMEFF1 MSTN MTMR4 MTX3 MUC22 MXD1 MXI1 MYBL2 MYCN N4BP2 N4BP2L1 NAA40 NANOS1 NAP1L3 NAPB NASP NAT1 NATD1 NAV1 NAV2 NAV3 NCKAP5 NCOA3 NCOA4 NDN NDRG4 NDST1 NEDD9 NEGR1 NEXMIF NFAT5 NFATC3 NFIA NFIC NID1 NID2 NKAPD1 NKIRAS2 NKRF NKTR NLGN3 NLRX1 NOTCH2 NPAS3 NPAS4 NPM3 NRAS NREP NRSN1 NSD1 NTRK2 NUDT11 NUFIP2 NUP160 OSBP OSBPL11 OSBPL3 OSBPL6 OSER1 OSTC OTUB2 OTUD4 OTULIN OXNAD1 OXR1 P2RX5 PAG1 PAIP2 PALM PALM2AKAP2 PAN2 PAPOLG PARG PCDH17 PCDHA1 PCDHA10 PCDHA11 PCDHA12 PCDHA13 PCDHA2 PCDHA3 PCDHA4 PCDHA5 PCDHA6 PCDHA7 PCDHA8 PCDHA9 PCDHAC1 PCDHAC2 PCGF3 PCSK5 PCYT1B PDGFB PDGFC PDGFRA PDHX PDIK1L PDP2 PDPN PDS5B PER3 PEX5 PGAP1 PGAP2 PHACTR2 PHC1 PHF14 PHF21A PHLDB3 PI15 PIAS2 PIK3CB PIK3CG PIK3R1 PIK3R3 PINX1 PITPNM2 PLAG1 PLCG2 PLEKHA1 PLEKHA8 PLEKHF2 PLGLB1 PLGLB2 PLP1 PLPPR4 PLSCR3 PLXNA1 PLXNC1 PMP22 POGLUT2 POLE3 POLR1D POLR3E POLR3H POPDC1 PPIC PPIP5K2 PPM1D PPM1E PPP1R13B PPP1R15B PPP1R3D PPP4R3B PPP6C PRDM1 PRDM11 PRICKLE2 PRKAB2 PRKG1 PRKRA PROM1 PROSER1 PRPF40A PRR14L PRR3 PRRC2C PSMD7 PSME4 PTBP3 PTEN PTP4A1 PTPN4 PTPRJ PTPRK PTX3 PURG PXDN PXYLP1 R3HDM4 RAB12 RAB15 RAB30 RAB3C RAB40C RAB6B RALA RALGPS1 RAP1A RAP1GDS1 RAPGEFL1 RARB RASAL2 RBAK RCC2 RCOR1 REDIC1 REL REPS2 RERE REST REV3L RFLNB RFX7 RFXAP RGS1 RHOBTB1 RIC1 RIC8A RIT1 RLF RMND5A RNASE13 RNASEL RND3 RNF138 RNF19A RNF217 RNF39 ROBO1 RORA RPA1 RPL22 RPS6KA3 RRAS2 RTL10 RTL6 RUNX1T1 RYBP SAMD13 SAMD4A SAMTOR SAP30L SBF2 SCAI SCAMP5 SCHIP1 SCLT1 SCML1 SCML2 SCN3B SCYL2 SDK1 SEC11A SEC23A SEC24D SEC31A SELENOH SEMA5B SENP1 SERF1B SERINC5 SERPINB9 SERPINH1 SESN1 SESTD1 SET SETDB1 SETDB2 SFXN3 SGCB SGCZ SGK1 SGMS2 SH3BP5L SH3GLB1 SH3GLB2 SH3PXD2A SH3PXD2B SH3RF3 SHISAL1 SHPRH SHROOM2 SIAH3 SIDT1 SIDT2 SIKE1 SIRT1 SIX5 SKI SLC16A1 SLC16A14 SLC16A7 SLC22A7 SLC25A13 SLC26A11 SLC29A2 SLC2A14 SLC2A3 SLC30A3 SLC31A1 SLC35B2 SLC36A1 SLC37A1 SLC43A2 SLC44A5 SLC5A8 SLC6A14 SLC7A6 SLC9C1 SLK SMARCA2 SMCO1 SMIM17 SMPD3 SMS SMTNL2 SNAP91 SNIP1 SNRK SNX24 SNX8 SOCS7 SOWAHC SOX12 SP1 SPARC SPAST SPDL1 SPEN SPIN4 SPINT1 SPNS1 SPPL2B SPRY4 SPSB4 SPTAN1 SPTY2D1 SRSF1 SRSF10 SRSF11 SS18L1 SSC4D STAG2 STARD8 STAT3 STC1 STK35 STMN2 STMP1 STRN STRN3 STRN4 STX16 STX17 STX1A SUN1 SVIL SWAP70 SYN2 SYPL2 SYT14 TADA2B TAF11 TAF5 TANC1 TCF4 TDG TDRKH TENM3 TESPA1 TET1 TET2 TET3 TFAP2C TFEB TFEC TGFB2 THAP2 THBS2 TIAM1 TIGAR TIGD5 TIMM8B TLCD3B TLL1 TMEFF1 TMEM132A TMEM135 TMEM151B TMEM169 TMEM178B TMEM183A TMEM236 TMEM33 TMEM59 TMEM65 TMOD3 TMTC3 TNFAIP1 TNFAIP3 TNFRSF1A TNFRSF9 TNRC18 TOMM20 TP53INP1 TP53INP2 TPK1 TRAF3 TRAF4 TRAF5 TRAFD1 TRAK2 TRIB2 TRIL TRIM37 TRIM63 TRIM9 TSPAN14 TTC9 TUBB2A TUBB2B TUBD1 TXLNG U2SURP UBA3 UBE2H UBE2K UBFD1 UBN1 UBTD2 UBTF ULBP2 ULK2 UNC13B UPK1B USP31 USP34 USP37 USP42 USP6NL VANGL1 VASH1 VASH2 VCPKMT VEGFA VHL VPS13C VPS36 VPS37C VTA1 WASF1 WBP1L WDFY1 WDR26 WDR33 WDR41 WFDC3 WWTR1 XK XKR4 XKR6 XKR7 XPO4 YBX3 YPEL2 YTHDF3 ZBTB10 ZBTB20 ZBTB34 ZBTB40 ZBTB41 ZBTB46 ZBTB47 ZBTB5 ZC4H2 ZDHHC21 ZDHHC5 ZER1 ZFP36L1 ZFP91 ZFX ZFYVE26 ZHX1 ZHX3 ZKSCAN3 ZKSCAN4 ZKSCAN7 ZMIZ1 ZMYM2 ZMYM3 ZNF197 ZNF230 ZNF28 ZNF282 ZNF346 ZNF366 ZNF385C ZNF438 ZNF445 ZNF469 ZNF507 ZNF512B ZNF518B ZNF577 ZNF639 ZNF704 ZNF783 ZNF862 ZSCAN25

Column: mmc10.xlsx-mirdbV6filtered-targetGene
Caption: Multimedia component 10
Genes (636): AAR2 ABCE1 ABHD18 ACTN2 ACVR2B ADAM12 ADAM19 ADAM22 ADAMTS10 ADAMTS17 ADAMTS18 ADAMTS19 ADAMTS2 ADAMTS6 ADAMTS7 ADAMTS9 AICDA AIMP2 AK1 AK4 AKAIN1 AKAP13 AKAP5 AKT2 AKT3 AMER1 AMMECR1L AMOT ANKRD13B ANKRD13C ANKRD27 ANTXR2 AP1G1 AP4E1 ARF5 ARHGEF10 ARMC8 ARPP19 ARRDC3 ARSF ARVCF ASAP2 ASXL3 ATAD2B ATP1B4 ATP2B4 ATP6V1A ATRN B3GNT5 BACH2 BAK1 BCCIP BCL11B BCORL1 BIRC2 BKGD BLMH BMF BRWD3 BTG2 C1QTNF6 C21orf91 C2CD4A C2orf68 C5orf15 CACFD1 CACNA1B CALCR CALU CAMK2G CAMK4 CAMSAP2 CARD18 CASP3 CAV2 CBX6 CCDC117 CCDC138 CCDC81 CCND2 CCNJ CCNT2 CCNYL1 CCSAP CCSER2 CD276 CDC42 CDC42BPA CDCA4 CDK6 CELF2 CEMIP CEP68 CEP97 CHSY1 CILP2 CLDN1 CLEC2L CLOCK CMPK1 CNR1 COL11A1 COL15A1 COL19A1 COL1A1 COL1A2 COL21A1 COL22A1 COL25A1 COL27A1 COL2A1 COL3A1 COL4A1 COL4A2 COL4A3 COL4A4 COL4A5 COL4A6 COL5A1 COL5A2 COL5A3 COL6A1 COL6A2 COL6A3 COL7A1 COL9A1 CPEB3 CPS1 CPSF7 CREB5 CRISPLD1 CRYBG1 CSGALNACT2 CSRNP2 CSTB CUEDC1 DAAM1 DAAM2 DAZL DBT DCAF12 DCAF7 DCP2 DCUN1D4 DCX DDX3X DDX46 DDX6 DENND1B DENND4A DENND6A DGKD DGKH DICER1 DIO2 DIP2C DLG2 DNMT3A DNMT3B DOLPP1 DOT1L DPP4 DPYSL2 DPYSL3 DPYSL5 DRD1 DRP2 DTWD2 DTX4 DVL3 DYM DYNLT1 EFNA5 EIF3J EIF4E2 ELF2 ELN ELOVL4 EML4 EML5 EML6 EMP1 ENHO ENPP2 EOMES EPC1 ERC1 ERCC6 ERLIN2 ERP44 ETV6 FAM13B FAM167A FAM168B FAM241A FBN1 FBXW7 FBXW9 FEM1B FER FERMT2 FGA FGD4 FNDC5 FOXJ2 FRAS1 FRAT2 FREM2 FRMD4A FSTL1 GAB1 GABRP GALNT2 GAS7 GCSH GID8 GIT2 GLIS2 GNB4 GNG12 GOLGA7 GPATCH2 GPCPD1 GPR161 GPR37 GPX7 GRAMD1B GRIA3 GRIP1 GTF3C4 GXYLT2 HAL HAPLN3 HAPSTR1 HAS3 HBEGF HBP1 HDAC4 HIF3A HMCN1 HMGCR HMGCS2 HNF4G HNRNPF HORMAD1 HPGD HRK HS3ST3B1 HSPA4L HTR6 ICOS IFFO1 IFI30 IGF1 IL1RAP IL36RN INA ING2 ING3 INSIG1 IQCJ-SCHIP1 IREB2 ISG20L2 ISLR2 ITGB1 JARID2 JAZF1 JMY JOSD1 KCNA5 KCNIP2 KCTD15 KCTD20 KCTD3 KCTD5 KDM4B KDM5A KDM5B KDM5D KDM6B KIAA1549 KIF24 KIF26A KIF26B KIF5B KLF4 KLHDC3 KLHL28 KMT5C KNOP1 KREMEN2 LAMA2 LAMC1 LAMTOR1 LASP1 LDLRAD3 LEP LIF LIN7A LOX LOXL2 LOXL4 LPL LRATD2 LRCH1 LRP6 LSM11 LYPLA1 LYSMD1 MACROH2A2 MAFB MAFG MAP4K4 MAP6 MAPK10 MAPKBP1 MAPRE1 MAPRE2 MARCHF1 MATCAP2 MAU2 MBTD1 MCL1 MED12L MED26 MEGF6 METAP2 MEX3B MFAP3 MGA MIDEAS MINAR1 MLF1 MLXIP MOB1A MORF4L1 MORF4L2 MPZL3 MSANTD3-TMEFF1 MTMR4 MUC22 MXD1 MYBL2 MYCN N4BP2L1 NAA40 NANOS1 NAP1L3 NAPB NASP NAT1 NATD1 NAV1 NAV2 NAV3 NCKAP5 NDST1 NEXMIF NFAT5 NFATC3 NFIA NID1 NID2 NKAPD1 NKIRAS2 NKRF NKTR NLRX1 NOTCH2 NPAS3 NREP NSD1 NUDT11 NUP160 OSBP OSBPL11 OSTC OTUD4 OTULIN OXR1 PAG1 PAIP2 PALM PAN2 PAPOLG PARG PCDH17 PCDHA1 PCDHA10 PCDHA11 PCDHA12 PCDHA13 PCDHA2 PCDHA3 PCDHA4 PCDHA5 PCDHA6 PCDHA7 PCDHA8 PCDHA9 PCDHAC1 PCDHAC2 PCGF3 PCSK5 PCYT1B PDGFB PDHX PDIK1L PEX5 PGAP1 PGAP2 PHC1 PHF14 PHF21A PI15 PIAS2 PIK3CG PIK3R1 PIK3R3 PINX1 PITPNM2 PLEKHF2 PLP1 PLXNA1 PMP22 POGLUT2 POLR3E PPIC PPM1D PPM1E PPP1R13B PPP1R15B PPP4R3B PRDM11 PRKAB2 PRKG1 PRKRA PROSER1 PRPF40A PRR14L PRR3 PRRC2C PSMD7 PTBP3 PTEN PTP4A1 PTPRJ PTPRK PURG PXDN PXYLP1 RAB30 RAB40C RAB6B RALA RAP1A RAP1GDS1 RAPGEFL1 RARB RBAK REDIC1 REL REPS2 RERE REST REV3L RFX7 RGS1 RHOBTB1 RIC1 RLF RMND5A RNASEL RND3 RNF138 RNF19A RNF39 ROBO1 RORA RTL6 SAMD13 SAMD4A SAMTOR SCAMP5 SCHIP1 SCLT1 SCML2 SEC11A SEC23A SEC24D SENP1 SERINC5 SERPINH1 SESTD1 SETDB1 SETDB2 SGCB SGCZ SGK1 SGMS2 SH3BP5L SH3GLB1 SH3PXD2A SH3PXD2B SH3RF3 SHISAL1 SHPRH SHROOM2 SIDT1 SIDT2 SIRT1 SIX5 SLC16A1 SLC16A14 SLC29A2 SLC2A14 SLC2A3 SLC30A3 SLC31A1 SLC44A5 SLC5A8 SLC6A14 SLC7A6 SLC9C1 SMIM17 SMPD3 SMS SMTNL2 SNIP1 SNRK SNX24 SNX8 SOCS7 SP1 SPARC SPPL2B SPSB4 SPTAN1 SPTY2D1 SS18L1 SSC4D STK35 STMN2 STMP1 STRN STRN3 STRN4 STX16 STX17 SWAP70 SYPL2 SYT14 TAF11 TAF5 TCF4 TDG TET1 TET2 TET3 TFAP2C TFEB TFEC THBS2 TIGD5 TIMM8B TLCD3B TLL1 TMEFF1 TMEM151B TMEM169 TMEM178B TMEM183A TMEM236 TMEM33 TMEM59 TMEM65 TMOD3 TMTC3 TNFAIP1 TNFAIP3 TNFRSF1A TNFRSF9 TNRC18 TPK1 TRAF3 TRAF4 TRIB2 TRIM63 TSPAN14 TTC9 TUBB2A UBE2H UBFD1 UBTD2 ULBP2 USP34 USP37 USP6NL VASH1 VEGFA VHL VPS36 VPS37C WBP1L WDFY1 WDR33 WDR41 WWTR1 XKR4 XKR6 XKR7 XPO4 YBX3 YTHDF3 ZBTB10 ZBTB20 ZBTB34 ZBTB41 ZBTB5 ZDHHC21 ZDHHC5 ZFP36L1 ZFP91 ZFX ZHX3 ZMIZ1 ZMYM2 ZNF28 ZNF282 ZNF346 ZNF366 ZNF469 ZNF512B ZNF518B ZNF704 ZSCAN25

Column: mmc10.xlsx-TaregetScan7_1-targetGene
Caption: Multimedia component 10
Genes (1242): AAR2 ABCB6 ABCE1 ABHD18 ABHD4 ABHD5 ACTN2 ACVR2A ADA ADAM12 ADAM19 ADAMTS10 ADAMTS17 ADAMTS18 ADAMTS2 ADAMTS5 ADAMTS7 ADAMTS9 ADCYAP1R1 AFF4 AGO1 AGO2 AGO3 AGPAT4 AHR AK1 AKAIN1 AKAP13 AKAP19 AKAP5 AKT3 ALKBH6 ALS2 AMER1 AMFR AMMECR1 AMMECR1L AMOT ANK1 ANK3 ANKFY1 ANKRD13B ANKRD13C ANKRD27 ANKRD52 ANTXR2 AP1G1 AP1S1 AP3M1 AP4E1 AP5S1 APC APLNR AQP4 ARF5 ARFGEF2 ARHGAP31 ARHGAP36 ARHGEF10 ARHGEF4 ARID1B ARK2C ARL4A ARL5B ARMC8 ARNT ARPP19 ARRB1 ARRDC3 ARRDC4 ARSB ARVCF ASAP2 ASIC1 ASXL3 ATAD2B ATG14 ATG9A ATP1B1 ATP1B4 ATP2B2 ATP2B4 ATP5MC3 ATP6V1A ATRN ATXN1 B3GALT1 B3GNT5 BACE1 BACH2 BAHD1 BAK1 BAX BBC3 BCL11B BCL2L2 BCL7A BCL9L BCORL1 BDKRB2 BEAN1 BICD1 BLMH BLTP3B BMF BMP1 BRWD1 BRWD3 BSDC1 BSND BTBD7 BTG2 C11orf87 C1QTNF6 C1orf21 C1orf226 C21orf91 C5orf15 C5orf24 C9orf72 CA3 CACFD1 CACNA1A CACNA1B CACNA1C CACNG4 CACUL1 CALCR CALM3 CALU CAMK2G CAMK4 CAMKK2 CAMSAP2 CAND1 CAPN7 CASP7 CAV2 CAVIN1 CBX5 CBX6 CCDC117 CCDC28B CCDC50 CCDC85A CCDC88A CCN4 CCNA2 CCND2 CCNJ CCNL2 CCNT2 CCNYL1 CCSAP CCSER2 CD276 CDC42 CDC42BPA CDC42SE1 CDC7 CDCA4 CDK16 CDK6 CDKL2 CELF2 CELF6 CEMIP CEP41 CEP85L CEP97 CERS1 CFL2 CHFR CHIC2 CHMP6 CHSY1 CILP2 CLCN5 CLDN1 CLEC2L CLK2 CLMN CLPX CMPK1 CNIH1 CNNM2 CNOT6 CNOT8 CNR1 COL11A1 COL15A1 COL16A1 COL19A1 COL1A1 COL1A2 COL21A1 COL22A1 COL24A1 COL25A1 COL27A1 COL2A1 COL3A1 COL4A1 COL4A2 COL4A3 COL4A4 COL4A5 COL4A6 COL5A1 COL5A2 COL5A3 COL6A2 COL6A3 COL6A6 COL7A1 COL8A1 COL9A1 COMMD2 CPEB3 CPM CPS1 CPSF7 CREB5 CRELD1 CRISPLD1 CSGALNACT2 CSPG4 CSRNP2 CTC1 CTDSPL2 CTNNBIP1 CTNND1 CTPS1 CTSF CUEDC1 CX3CL1 CXADR CYB561D1 CYCS CYTH3 DAAM1 DAAM2 DAB1 DAB2IP DCAF12 DCAF12L1 DCAF7 DCLK3 DCP2 DCUN1D4 DCUN1D5 DCX DDI2 DDX11 DDX3X DDX3Y DDX46 DDX6 DEDD DENND2C DENND5B DENND6A DGKD DGKH DHTKD1 DIABLO DIAPH2 DICER1 DIO2 DIP2B DIP2C DIRAS1 DIXDC1 DLG2 DLGAP2 DNAJB11 DNAJB14 DNAL1 DNM3 DNMT3A DNMT3B DOLPP1 DOT1L DPP4 DPYSL2 DPYSL3 DPYSL5 DRP2 DSC2 DSG3 DTWD2 DTX4 DUSP2 DUSP22 DYNLT1 E2F7 EDC3 EED EEF1AKMT3 EFNA5 EHD2 EIF2S1 EIF2S2 EIF3J EIF4E2 EIF4E3 ELAVL4 ELF2 ELMO2 ELN ELOVL4 EMB EML4 EML5 EML6 EMP1 EMP2 EMSY EN1 ENAH ENHO ENPP2 ENTPD7 EOMES EPB41L1 EPB41L4B EPC1 EPHB3 EPOR EPS15 ERBIN ERC1 ERCC6 ERLIN2 ERP44 ETV4 ETV6 EXOC7 EXT1 F11R FAM124A FAM131B FAM13B FAM167A FAM168B FAM184B FAM193B FAM241A FAM3C FAM53C FASTK FAXC FBN1 FBRS FBXL18 FBXL20 FBXO28 FBXO42 FBXW2 FBXW7 FBXW9 FCHO1 FEM1A FEM1B FERMT2 FGD4 FIGN FKBP14 FKBP4 FMN1 FMNL3 FNDC5 FOS FOXJ2 FOXN2 FOXN3 FOXO3 FOXP1 FRAS1 FRAT2 FREM1 FREM2 FRMD4A FRS2 FSTL1 FTCD FZD4 FZD5 G3BP1 G6PC1 GAB1 GAB2 GABPB2 GABRB1 GAN GARRE1 GAS2L3 GAS7 GATC GEMIN2 GGA1 GGCT GID4 GID8 GJD2 GLB1L GLIS2 GLIS3 GLYCTK GMEB1 GMFB GNA13 GNB4 GNG12 GNG2 GNS GOLGA7 GOPC GPAM GPCPD1 GPR37 GPR50 GPR85 GPX7 GRAMD1B GRAP2 GRIN2B GRIP1 GRM4 GRPEL2 GSK3B GSTA4 GTPBP2 GXYLT2 H2AX HAPLN1 HAPLN3 HAPSTR1 HAS2 HAS3 HBEGF HBP1 HDAC4 HDGF HDIP1 HECW1 HELZ HEPACAM HEY2 HEYL HIF3A HIP1 HLF HMCN1 HMGCR HMGCS1 HMGN3 HNF4G HNRNPF HNRNPUL1 HOMER1 HOOK3 HOXC13 HOXD12 HRK HS3ST3B1 HSPA4L HTR6 HTR7 HYCC2 ICOS ID1 IDE IFFO1 IFFO2 IFI30 IFNG IGF1 IGF2BP1 IGSF1 IL10RB IL17RD IL1RAP IL5RA ILDR2 IMPDH1 INA ING2 INO80D INSIG1 INSRR IQCJ-SCHIP1 IREB2 IRGQ IRS1 ISG20L2 ISL1 ISLR2 ITGA11 ITGA6 ITGB1 JARID2 JAZF1 JMJD1C JMY JOSD1 JPT1 KATNBL1 KBTBD8 KCNC3 KCNIP2 KCNJ12 KCNJ6 KCNK10 KCNRG KCNV1 KCTD1 KCTD15 KCTD20 KCTD3 KCTD5 KDM2A KDM4B KDM5A KDM5B KDM5C KDM6B KIAA1549 KIAA1549L KIF26A KIF26B KIF3B KIF5A KIF5B KIRREL1 KLF12 KLF4 KLHDC10 KLHDC3 KLHL25 KLHL28 KLHL42 KLHL8 KLHL9 KMT5A KMT5B KMT5C KNOP1 KPNA1 KPNA4 KPNB1 L3MBTL4 LAMA2 LAMC1 LAMTOR1 LARP4B LASP1 LDLRAD3 LDLRAD4 LDLRAP1 LEP LGI3 LGSN LIF LIG3 LIMS1 LIN7A LMLN LMX1A LNPEP LOX LOXL2 LOXL4 LPGAT1 LPL LRATD2 LRP6 LRPAP1 LRRC28 LRRC58 LRRC59 LSM11 LSM14B LTBR LYSMD1 MACROH2A1 MAFB MAFG MANEAL MAP2K6 MAP3K2 MAP4K4 MAP6D1 MAPK10 MAPK8 MAPKBP1 MAPRE1 MAPRE2 MARCHF1 MARCHF7 MARK3 MAT1A MAT2A MATCAP1 MATCAP2 MAU2 MAZ MBD5 MBLAC2 MBTD1 MCL1 MCMBP MED12L MED26 MED28 MEGF6 MEST METAP2 MEX3B MFAP2 MFAP3 MGA MGAT4B MIB1 MIDEAS MIEF1 MIER3 MIF4GD MIGA2 MINAR1 MLF1 MLIP MLLT11 MLXIP MMD2 MMP16 MMP2 MMP24 MOB1A MOB1B MOG MORF4L1 MOSPD2 MPZL3 MRE11 MRTO4 MSL1 MSTN MTMR4 MTMR9 MTSS2 MTX3 MXD1 MXI1 MYBL2 MYCN MYL6 MYO16 MYO18A N4BP2 N4BP2L1 NAA10 NAA40 NAA60 NANOS1 NANP NAPB NARF NASP NATD1 NAV1 NAV2 NAV3 NCKAP5 NCKAP5L NCMAP NCOA3 NCOA4 NCOR2 NDN NDST1 NEBL NECTIN1 NEGR1 NEXMIF NFAT5 NFATC3 NFATC4 NFIA NFIB NFIC NFIX NGRN NHLRC2 NID1 NIPSNAP3A NIPSNAP3B NIT2 NKAIN1 NKAPD1 NKIRAS2 NKRF NLGN3 NLRX1 NOL4L NOTCH2 NPAS3 NPAS4 NPM3 NRAS NREP NRSN1 NSD1 NTNG2 NUCKS1 NUDT11 NUFIP2 NUP160 ONECUT1 ONECUT2 ORAI2 OSBP OSBPL3 OSBPL6 OSTC OTUB2 OTUD4 OTULIN OXTR P2RX5 P3H1 PAG1 PAIP2 PALM PALM2AKAP2 PAN2 PAPOLG PAQR3 PAQR6 PARG PCDH17 PCDH9 PCDHA1 PCDHA10 PCDHA11 PCDHA12 PCDHA13 PCDHA2 PCDHA3 PCDHA4 PCDHA5 PCDHA6 PCDHA7 PCDHA8 PCDHA9 PCDHAC1 PCDHAC2 PCDHB16 PCGF3 PCSK5 PCYT1B PDE3A PDE7A PDGFB PDGFC PDGFRB PDHX PDIK1L PDK4 PDP2 PEAK1 PEG10 PER1 PER3 PEX5 PGAP1 PGAP2 PGM3 PHACTR2 PHC1 PHETA2 PHF21A PHLDB3 PHLPP2 PI15 PIAS4 PIK3CA PIK3CB PIK3R1 PIK3R3 PIP5KL1 PITPNA PITPNM2 PITPNM3 PLAG1 PLCG2 PLEKHA1 PLEKHA3 PLEKHA8 PLEKHF2 PLGLB1 PLGLB2 PLP1 PLPPR4 PLPPR5 PLXDC2 PLXNA1 PLXNC1 PMP22 POGLUT2 POLE3 POLR1D POPDC1 PPARD PPARGC1A PPIC PPIP5K2 PPM1D PPM1E PPP1R13B PPP1R15B PPP1R3D PPP1R9A PPP2CA PPP4R3B PRELP PRICKLE2 PRKAB2 PRKG1 PRKRA PRMT6 PROM1 PROSER1 PRPF40A PRPH2 PRR14L PRR3 PRRC2C PRRT4 PSD2 PTBP3 PTEN PTHLH PTP4A1 PTPN1 PTPN4 PTPRD PTPRK PTRH2 PURA PXDN PXMP4 PXYLP1 QKI QTMAN R3HDM4 RAB12 RAB15 RAB27A RAB30 RAB3C RAB40C RAB6B RAET1L RALGPS1 RAP1A RAP1GDS1 RAPGEFL1 RARB RASAL2 RBAK RBFOX2 RBMS2 RCC2 RCOR1 REL REPS2 RERE REST REV3L RFESD RFLNB RFX7 RHBDD1 RHOBTB1 RIC1 RIC3 RIC8A RIOK3 RIPOR2 RIT1 RLF RLIM RMND5A RNF122 RNF138 RNF141 RNF144B RNF150 RNF152 RNF169 RNF19A RNF214 RNF217 RNF39 RNPEPL1 ROBO1 RORA RPS15A RPS6KA3 RRAS2 RSKR RTKN2 RTL5 RTL6 RUNX1T1 RYBP SACK1F SAMD4A SAMTOR SAP30L SARM1 SBF2 SCAI SCAMP5 SCHIP1 SCML2 SCN3B SCN7A SCYL2 SDK1 SEMA5B SENP1 SERBP1 SERINC5 SERPINH1 SESN1 SESTD1 SETD5 SETDB1 SETDB2 SFXN3 SGCB SGK1 SGMS2 SH3BP5L SH3GLB1 SH3GLB2 SH3PXD2A SH3PXD2B SH3RF3 SHISAL1 SHPRH SHROOM2 SHROOM4 SIAH3 SIDT1 SIDT2 SIKE1 SIRT1 SIX5 SKI SLC10A7 SLC16A1 SLC16A10 SLC16A14 SLC16A2 SLC16A7 SLC22A7 SLC24A4 SLC25A15 SLC25A22 SLC25A44 SLC25A45 SLC2A14 SLC2A3 SLC30A10 SLC30A3 SLC31A1 SLC36A1 SLC39A13 SLC39A9 SLC43A1 SLC43A2 SLC5A8 SLC6A14 SLC6A17 SLC7A6 SLCO5A1 SLITRK3 SLK SMARCA2 SMARCC1 SMARCE1 SMIM12 SMIM17 SMPD3 SMS SMTNL2 SMURF2 SNIP1 SNRK SNTB2 SNX22 SNX24 SOCS7 SOWAHC SOX12 SOX6 SP1 SPARC SPAST SPATA2L SPEN SPNS1 SPRY1 SPRY4 SPSB4 SPTAN1 SPTY2D1 SRGAP2 SRSF10 SS18L1 SSC4D STAG2 STARD8 STARD9 STAT3 STC1 STK35 STK38L STMN2 STMP1 STRN STRN3 STRN4 STT3A STX16 STX17 SUB1 SUN1 SVEP1 SVIL SYNCRIP SYNGAP1 SYPL2 SYT2 SYT7 SYT9 TACC1 TADA2B TAF11 TAF5 TANC1 TBC1D7 TBCEL TBX21 TCF4 TDG TENM3 TET1 TET2 TET3 TFAP2C TFEB TFEC TGFB2 TGIF2 THAP8 THOC1 THPO THRA TIAM1 TIGD5 TIMCC TIMM8B TLCD3B TLCD5 TLL1 TMED9 TMEM127 TMEM132A TMEM151B TMEM169 TMEM178B TMEM179B TMEM183A TMEM229B TMEM234 TMEM236 TMEM250 TMEM255A TMEM259 TMEM33 TMEM44 TMEM65 TMEM86A TMOD3 TMPRSS3 TMTC3 TMUB2 TNFAIP1 TNFAIP3 TNFRSF11A TNFRSF1A TNRC18 TNRC6B TOP3B TP53INP1 TP53INP2 TPK1 TPM1 TRAF3 TRAF4 TRAF5 TRAFD1 TRAK2 TRAM2 TRIB2 TRIM24 TRIM63 TRIM66 TRIM9 TRPC6 TSC22D3 TSFM TSPAN14 TSPAN4 TSPAN9 TTC14 TTC9 TTYH2 TUBB2A TUBB2B TUBD1 U2SURP UACA UBE2E3 UBE2H UBE2K UBFD1 UBIAD1 UBN2 UBTD1 UBTD2 UBTF UBXN7 UCK2 UNC13B UNK UPK1B URB1 URM1 USF3 USP15 USP2 USP31 USP34 USP37 USP42 USP6NL VAMP7 VANGL1 VAPB VASH1 VASH2 VCL VCPKMT VEGFA VHL VIPAS39 VPS13A VPS25 VPS36 VPS37C VTA1 WAC WASF1 WASF2 WBP1L WDFY1 WDFY3 WDR26 WDR37 WDR81 WNT10B WNT8B WSCD2 XKR4 XKR6 XKR7 XPNPEP1 XPO4 XPO5 XRN1 XXYLT1 YBX3 YPEL2 YRDC YWHAE YY1 ZBTB10 ZBTB20 ZBTB21 ZBTB34 ZBTB37 ZBTB40 ZBTB41 ZBTB43 ZBTB46 ZBTB47 ZBTB5 ZBTB8B ZC4H2 ZCCHC17 ZDHHC21 ZDHHC5 ZER1 ZFP36 ZFP36L1 ZFP91 ZFX ZFYVE26 ZHX3 ZIC5 ZKSCAN3 ZKSCAN4 ZMIZ1 ZMYM2 ZNF24 ZNF282 ZNF362 ZNF366 ZNF469 ZNF512B ZNF518B ZNF532 ZNF609 ZNF641 ZNF704 ZNF852 ZSCAN25

Column: mmc10.xlsx-TaregetScan7_1filtered-targetGene
Caption: Multimedia component 10
Genes (412): AAR2 ABCB6 ABCE1 ABHD4 ABHD5 ADA ADAMTS10 ADAMTS17 ADAMTS18 ADAMTS2 ADAMTS7 ADAMTS9 AGO1 AGPAT4 AHR AKAP19 AKT3 AMER1 AMMECR1L AMOT ANKRD13B AP5S1 ARF5 ARL4A ARRDC3 ARRDC4 ASXL3 ATAD2B BACH2 BAK1 BCL2L2 BLMH BMF BRWD3 BTG2 C11orf87 C1QTNF6 C1orf226 C5orf15 C9orf72 CACFD1 CACNA1A CALM3 CAMK2G CASP7 CAV2 CBX6 CCDC117 CCN4 CCND2 CCNJ CCNL2 CCNYL1 CCSAP CD276 CDC42 CDC7 CDCA4 CDK6 CHFR CHIC2 CHSY1 CILP2 CLCN5 CLEC2L CLK2 CMPK1 COL11A1 COL15A1 COL19A1 COL1A1 COL1A2 COL21A1 COL22A1 COL27A1 COL2A1 COL3A1 COL4A1 COL4A2 COL4A4 COL4A5 COL5A1 COL5A2 COL5A3 COL6A2 COL6A3 COL7A1 COL8A1 COL9A1 COMMD2 CPEB3 CPS1 CPSF7 CRISPLD1 CSGALNACT2 CTDSPL2 CYCS DCAF12 DCAF12L1 DCLK3 DCP2 DCUN1D4 DCX DDX3Y DENND2C DGKD DGKH DLGAP2 DNAJB11 DNMT3B DOLPP1 DOT1L DPYSL5 DTWD2 DYNLT1 EFNA5 EHD2 EIF4E2 ELF2 ELN ELOVL4 EML6 ENHO ENTPD7 EOMES EPC1 ERC1 ETV4 F11R FAM13B FAM167A FAM193B FAM3C FAXC FBN1 FBXW7 FBXW9 FEM1B FERMT2 FOS FOXJ2 FOXO3 FRAT2 FREM2 FSTL1 FZD4 FZD5 G6PC1 GARRE1 GEMIN2 GGCT GLIS2 GNA13 GNG12 GPR37 GPR50 GPX7 GRAP2 GRIP1 GSTA4 HAPLN3 HAPSTR1 HAS3 HBP1 HDAC4 HDIP1 HIF3A HMCN1 HMGCR HMGCS1 HMGN3 HNF4G HOOK3 HRK HS3ST3B1 ICOS ID1 IFFO1 IFI30 IFNG IGSF1 IL1RAP INSIG1 IREB2 ISG20L2 ISL1 ITGB1 JARID2 JAZF1 KCNJ6 KCNRG KCTD20 KCTD3 KCTD5 KDM5B KIF26A KLF4 KLHL28 KLHL8 KMT5C LAMA2 LASP1 LIF LOXL2 LPL LSM11 LYSMD1 MACROH2A1 MAFB MAFG MAPRE2 MARCHF1 MATCAP2 MAU2 MBLAC2 MBTD1 MCL1 MCMBP MED12L MEST MEX3B MFAP2 MFAP3 MINAR1 MLF1 MLIP MLLT11 MMP16 MPZL3 MYBL2 MYCN MYL6 N4BP2 N4BP2L1 NANOS1 NAPB NARF NASP NAV1 NAV3 NCKAP5 NDN NEXMIF NFIA NFIX NID1 NIPSNAP3A NIPSNAP3B NKAPD1 NKIRAS2 NKRF NPAS3 NPM3 NREP NRSN1 NUDT11 OSTC OTUD4 P3H1 PALM PAN2 PARG PCGF3 PCSK5 PCYT1B PDGFC PDGFRB PDHX PDIK1L PGAP2 PHLDB3 PI15 PIK3R1 PIK3R3 PLEKHA8 PLEKHF2 PMP22 POGLUT2 POLE3 PPIC PPM1D PPP1R3D PRKAB2 PRR3 PTEN PTHLH PTP4A1 PXDN PXYLP1 QKI R3HDM4 RAB12 RAB15 RAB30 RAET1L RAP1GDS1 RAPGEFL1 RARB REL RERE REST REV3L RFLNB RIC1 RIC3 RNF138 RNF141 RNF19A RNF39 ROBO1 RTL6 SCAMP5 SCML2 SENP1 SERBP1 SERPINH1 SESTD1 SETDB1 SETDB2 SGK1 SGMS2 SH3BP5L SH3PXD2A SHPRH SIDT2 SIRT1 SLC10A7 SLC16A14 SLC22A7 SLC30A3 SLC36A1 SLC5A8 SLC6A14 SMIM17 SMPD3 SMS SMTNL2 SNIP1 SNX24 SOX12 SPARC SRSF10 SS18L1 STMP1 STX16 SYPL2 TAF11 TAF5 TBC1D7 TDG TET1 TET2 TET3 TFAP2C TFEB TFEC TGIF2 THRA TIMM8B TLCD3B TLL1 TMEM169 TMEM178B TMEM183A TMEM236 TMOD3 TMPRSS3 TMTC3 TNFAIP3 TNFRSF1A TP53INP2 TPK1 TPM1 TRAF4 TRIB2 TRIM63 TRPC6 TSC22D3 TSPAN14 TUBB2A TUBD1 UBFD1 UBTF URM1 USP34 VAMP7 VASH1 VASH2 VEGFA VPS37C WASF1 WDFY1 XKR6 XPNPEP1 YBX3 YPEL2 ZBTB10 ZBTB34 ZBTB37 ZBTB43 ZBTB47 ZBTB5 ZC4H2 ZFP36L1 ZKSCAN3 ZKSCAN4 ZNF282 ZNF366 ZNF469 ZNF512B ZNF518B ZSCAN25
